Paper: PMC9743561 (part 1 of 5)
Source: Rummagene, which extracts columns of genes from supplementary tables. Genes are given as human symbols even where the study used another organism, and not in the table's order.

Column: 12887_2022_3764_MOESM1_ESM.xlsx-data_t_test-Unnamed_0
Caption: Each sample had a protein number ranging from 3**1**  Additional file 1
Genes (1775): A1CF, A2ML1, AAAS, AADAT, AAMDC, ABCA12, ABCA8, ABCB6, ABCB8, ABCC2, ABCC3, ABCF1, ABHD12, ABI2, ABLIM1, ABLIM3, ACACB, ACE, ACOT2, ACOT4, ACP5, ACSL3, ACSL4, ACSM1, ACSM2A, ACSM2B, ACSM5, ACSS2, ACTN3, ACTR5, ADCK1, ADCK5, ADGRG1, ADH1A, ADI1, ADIPOQ, ADPGK, AFG1L, AFG2A, AFG2B, AFTPH, AGFG2, AGPAT1, AGPS, AGR2, AGXT, AHCYL2, AHSA1, AIDA, AKAP1, AKR1B10, AKR1C1, AKT1, ALDH1A3, ALDH3B1, ALG1, ALG11, ALG13, ALG2, ALG3, ALG5, ALOX5, ALOX5AP, ANAPC1, ANAPC13, ANAPC4, ANG, ANGPTL3, ANK1, ANKIB1, ANKRD2, ANKRD62, ANO10, ANXA9, AP1M2, AP1S1, AP3M2, AP3S2, AP5Z1, APBB1, APOBEC3A, APOC1, APOC2, APPL2, AQP1, AQR, ARAF, ARAP1, ARF5, ARFGAP1, ARFGAP3, ARFGEF1, ARFGEF2, ARFGEF3, ARG1, ARHGAP35, ARHGAP5, ARHGAP8, ARHGDIB, ARHGEF1, ARHGEF10L, ARHGEF12, ARHGEF15, ARHGEF16, ARHGEF18, ARHGEF40, ARHGEF6, ARHGEF7, ARL6, ARL8A, ARL8B, ARMC6, ARMC8, ARMCX1, ARMCX2, ARMCX3, ARPIN-AP3S2, ARPP19, ARSF, ARVCF, AS3MT, ASAP2, ASB18, ASCC3, ASMTL, ASPH, ASPHD2, ASPRV1, ATE1, ATG3, ATG4B, ATM, ATP2B4, ATP4A, ATP5MF-PTCD1, ATP5MJ, ATP6V1G2, ATXN2, ATXN2L, AVL9, AZU1, B3GALT6, B4GALT5, BACC1, BAG2, BAG5, BAK1, BASP1, BCAR1, BCCIP, BCR, BEND6, BIRC6, BLOC1S3, BMP2K, BOP1, BORCS5, BORCS6, BPGM, BPIFB1, BPNT2, BRCC3, BRI3BP, BRIX1, BSND, BST1, BST2, C11orf58, C11orf96, C12orf57, C14orf39, C17orf75, C19orf12, C19orf25, C1QB, C1QC, C1R, C1orf50, C2, C2CD5, C4A, C4B_2, C5, C6, C6orf136, C7, C8A, C8B, C8G, C9, CA3, CAB39L, CACNA1A, CACNA2D1, CALML3, CALML4, CALML5, CALU, CAMK2B, CAMK2G, CAMP, CAMSAP1, CASP1, CASP14, CASP6, CASP8, CASR, CASTOR1, CBFB, CCDC120, CCDC158, CCDC28A, CCDC6, CCDC88B, CCDC9, CCDC93, CCN1, CCZ1, CD109, CD151, CD163, CD276, CD34, CD4, CD44, CD59, CD68, CD74, CD93, CD99L2, CDC23, CDC40, CDC42BPA, CDC50A, CDH13, CDH5, CDIN1, CDK11B, CDK3, CDK6, CDK7, CDK9, CDKN2AIP, CDS2, CDSN, CEACAM6, CEBPZ, CELSR1, CELSR3, CEP43, CEP70, CETN2, CFAP20, CFAP65, CFDP1, CFHR2, CFL2, CGN, CGNL1, CHAD, CHAMP1, CHCHD4, CHCHD5, CHCHD6, CHD6, CHERP, CHID1, CHKB, CHLSN, CHMP4A, CHMP5, CHST13, CHTOP, CIAO2B, CIAO3, CKM, CKMT1A, CKMT1B, CKMT2, CLASP2, CLCC1, CLCN5, CLDN2, CLDN7, CLEC18C, CLN6, CLNS1A, CLPX, CLSTN1, CLTCL1, CMPK2, CMTM6, CNIH4, CNOT10, CNOT9, CNPY4, CNTN1, CNTROB, COG1, COG2, COG4, COG5, COG6, COG8, COL2A1, COL4A5, COL5A1, COL7A1, COLGALT1, COMMD1, COMMD6, COPG2, COPS6, COQ3, COQ7, COQ8B, CORO1A, CORO2B, CORO7, CORO7-PAM16, COX14, COX17, COX6A1, CPA3, CPD, CPM, CPNE2, CPNE6, CPOX, CPSF1, CPSF2, CPSF3, CPSF4, CPSF4L, CPSF7, CPT1B, CR1, CRABP1, CREBRF, CRTAP, CRYAA, CRYAB, CRYZL1, CSDC2, CSK, CSNK1G3, CSNK2A2, CSPG4, CSTA, CSTF2T, CSTF3, CTBS, CTCFL, CTNNBL1, CTPS1, CTSG, CTSH, CTTNBP2, CUL3, CUL5, CUX1, CYBA, CYBB, CYFIP1, CYFIP2, CYP17A1, CYP1B1, CYP27B1, CYP3A5, CYP51A1, CYRIB, CYS1, CZIB, DAPP1, DBR1, DCAF1, DCAF7, DCAF8, DCLK1, DCTD, DDHD2, DDX19A, DDX19B, DDX21, DDX24, DDX27, DDX39A, DDX3Y, DDX47, DDX50, DEFA3, DENND5A, DEPTOR, DERL1, DERL2, DES, DHCR7, DHRS1, DHRS13, DHRS2, DHRS3, DHRSX, DHX16, DHX29, DHX36, DHX40, DHX57, DHX8, DIAPH1, DIAPH2, DIP2A, DIP2B, DIS3L2, DKC1, DMBT1, DMD, DMKN, DMXL1, DNA2, DNAH7, DNAJB2, DNAJB4, DNAJC1, DNAJC10, DNAJC13, DNAJC3, DNAJC5, DNAJC9, DNASE2, DNMT1, DNTTIP2, DOCK2, DOCK6, DOCK7, DOCK8, DOK3, DOLPP1, DPF2, DPM3, DPYSL3, DSC1, DSC3, DSG1, DSG2, DST, DTNB, DTWD1, DTX3L, DYNC2H1, DYNLL2, DYNLT1, DYNLT3, EBNA1BP2, ECE1, ECM1, EDEM3, EEF1A2, EFCAB5, EFEMP1, EFEMP2, EIF1AX, EIF1AY, EIF2B3, EIF3H, EIF4EBP2, EIPR1, ELANE, ELMO1, ELMO2, ELMO3, ELMOD2, ELN, ELOC, ELP1, ELP4, EMC3, EMC4, EMC8, EMD, EMILIN2, ENDOD1, ENGASE, ENO3, ENPP3, ENTPD1, ENY2, EPCAM, EPDR1, EPG5, EPM2A, EPM2AIP1, EPS8, ERAP2, ERBB2, ERGIC1, ERLEC1, ERLIN1, ERO1A, ERO1B, ESAM, ETFRF1, EVPL, EXOC3L4, EXOC5, EXOC6B, EXOC7, EXOC8, EXOG, EXOSC2, EXOSC5, EXOSC6, EXOSC8, EYS, F12, F2, FABP4, FADD, FAM107B, FAM114A1, FAM120B, FAM120C, FAM185A, FAM3C, FAN1, FARP2, FASTKD5, FAT3, FBLIM1, FBLN5, FBXL8, FBXO17, FBXO22, FBXO30, FBXO7, FCER1G, FCSK, FDPS, FEN1, FERMT3, FGD4, FGD5, FGF2, FHIP2A, FHOD1, FIBP, FIG4, FKBP11, FKBP1A, FKBP5, FKBP9, FLG, FLG2, FLRT3, FMNL2, FMO3, FMO5, FOLH1, FOLR2, FOXK1, FRYL, FTO, FUCA2, FXR1, FXR2, FYCO1, G6PC3, GABRB3, GADD45GIP1, GAK, GAL3ST1, GALNS, GAPVD1, GATB, GBA3, GBF1, GCA, GCAT, GCLM, GDPGP1, GEMIN5, GET4, GFM2, GGA2, GGCX, GHITM, GIMAP4, GIPC1, GIT1, GIT2, GK2, GLB1L2, GLIPR2, GLMN, GLMP, GLTPD2, GLUD2, GLUL, GMDS, GNA14, GNAO1, GNG10, GNPDA2, GNPNAT1, GOLGA2, GOLGA4, GOLGA7, GOLM1, GOLPH3L, GON7, GOSR1, GOSR2, GPAA1, GPAM, GPC6, GPHRB, GPLD1, GPNMB, GPR160, GPT2, GPX5, GRB7, GRIPAP1, GRN, GRWD1, GSDMD, GSPT1, GSTA1, GSTA2, GSTM1, GSTM4, GSTT2, GTF2A1, GTF2A1L, GTF2F2, GTF3C1, GTF3C4, GTF3C5, GUCY1B1, GUK1, GYG1, GYS1, GZMB, H1-2, H2AC6, H2BC18, H2BC21, H3-3B, H3C15, H3C2, H6PD, HABP4, HACD2, HACL1, HAX1, HBG1, HBG2, HBS1L, HCCS, HCLS1, HDAC2, HEATR3, HECTD1, HECTD4, HERC1, HERC2, HERC4, HEXIM1, HGH1, HIF1AN, HIGD2A, HIVEP3, HK3, HLA-C, HLA-DMA, HLA-DPB1, HLA-DQA1, HLA-DRB3, HLA-DRB4, HLA-E, HM13, HMBS, HMGB3, HMGN5, HNF4A, HNRNPA1L2, HOOK1, HOOK3, HOXD8, HPRT1, HPS5, HRC, HSBP1, HSCB, HSD17B14, HSD17B2, HSPA14, HSPA6, HSPB6, HSPB8, HSPBP1, HSPE1-MOB4, HTRA1, HTT, HYCC2, HYDIN, HYI, IFI44, IFI44L, IFIT1, IFIT3, IFITM1, IFT140, IFT20, IFT27, IGF2BP2, IGF2R, IGFALS, IGFBP4, IGSF3, IGSF8, IKBIP, IL4I1, ILKAP, IMP3, INPP4A, INPP5K, INSR, INTS10, INTS3, INTS9, IQSEC1, IRAG2, IRF9, ISCU, ISG15, ITGA2B, ITGA3, ITGA7, ITGAL, ITGAM, ITGAV, ITGAX, ITGB2, ITGB3, ITGB4, ITGB5, ITGB6, ITIH2, ITIH3, ITM2B, ITM2C, ITPR1, ITPRID2, ITSN2, JCHAIN, JMJD6, JUP, KANK2, KANK3, KAT7, KCMF1, KCNJ10, KCNJ16, KCP, KIAA0825, KIAA2013, KIDINS220, KIF1A, KIF1B, KIF21A, KIF3A, KIRREL1, KL, KLHL22, KPLCE, KPNA6, KPRP, KRAS, KRT1, KRT10, KRT13, KRT14, KRT16, KRT17, KRT19, KRT2, KRT4, KRT5, KRT6A, KRT6C, KRT72, KRT73, KRT75, KRT77, KRT78, KRT79, KRT80, KYAT1, LAMA2, LAMA3, LAMA4, LAMB3, LAMP1, LAMTOR5, LANCL2, LARP7, LBP, LCLAT1, LCMT1, LCN2, LCP1, LETMD1, LGALS7, LGALS9, LGALSL, LIMCH1, LIMS1, LIMS2, LMAN2L, LMBRD1, LMF1, LMF2, LNPEP, LPA, LPCAT2, LPL, LRCH1, LRCH4, LRG1, LRP1, LRRC1, LRRC41, LRRC45, LRRC57, LRRC8A, LRRC8C, LRRFIP1, LRRFIP2, LRRK1, LRRK2, LSM1, LSM12, LSM14A, LSM14B, LSP1, LSR, LSS, LTBP4, LTF, LUC7L, LUC7L2, LXN, LYAR, LZTFL1, M6PR, MAB21L4, MAGED2, MAGOH, MALT1, MAMDC2, MAN1C1, MAN2B2, MAN2C1, MANBA, MANF, MAP1B, MAP2K3, MAP2K4, MAP7D1, MAPK8, MAPKBP1, MARCKSL1, MARK1, MARK2, MB, MBD1, MBNL1, MBNL2, MCAM, MCFD2, MCM3, MCM7, MCMBP, MCRIP1, MCRS1, MEAK7, MED1, MED4, MELTF, METTL3, MFAP2, MFGE8, MFN2, MGAT1, MGLL, MIA3, MICAL1, MICAL3, MIEN1, MIMS2, MINDY1, MINK1, MINPP1, MIOS, MKNK2, MLXIPL, MMP2, MMP7, MMP8, MMP9, MNDA, MOB1B, MOCS3, MPC1, MPDZ, MPG, MPO, MPRIP, MRC1, MRC2, MRM1, MROH1, MROH2A, MRPL13, MRPL17, MRPL18, MRPL3, MRPL33, MRPL46, MRPL50, MRPL51, MRPL52, MRPL53, MRPL55, MRPS12, MRPS15, MRPS16, MRPS18A, MRPS21, MRPS28, MRPS33, MRRF, MS4A10, MSH2, MSH3, MSN, MT-ATP8, MT-CO3, MT-ND1, MT-ND3, MT1G, MTA2, MTMR11, MTMR12, MTMR14, MTRES1, MTX3, MUC1, MUC13, MUC16, MUC2, MUC5B, MVB12A, MX1, MX2, MXRA7, MYCBP, MYDGF, MYL6B, MYO16, MYO1F, MYO1G, MYO5B, MYOF, MYOZ2, MZB1, NAA16, NAA25, NAA38, NAAA, NADSYN1, NANP, NASP, NAT10, NAV2, NBAS, NBR1, NCCRP1, NCF1, NCF2, NCF4, NCK2, NCKIPSD, NCOA5, NCOR1, NDEL1, NDST3, NDUFA7, NDUFAF4, NDUFAF7, NDUFAF8, NDUFB7, NDUFC2, NECAP1, NEDD4, NEDD4L, NEDD8, NEDD8-MDP1, NELFA, NELFB, NELFE, NEU1, NEXN, NFATC2IP, NFIA, NFIB, NFKB2, NGFR, NHLRC3, NHP2, NIBAN1, NIPBL, NISCH, NKAP, NLN, NLRP5, NME1, NMNAT1, NMT2, NOL3, NOL6, NOL9, NOLC1, NOMO3, NOP2, NOS3, NPC1, NPHS1, NPHS2, NPR1, NQO1, NRIP2, NRM, NRP1, NT5DC1, NT5E, NUB1, NUBP1, NUBPL, NUCB2, NUDT8, NUDT9, NUMB, NUP107, NUP153, NUP188, NUP205, NUP35, NUP62, NUP85, NUP98, NXN, OAS1, OAS2, OAS3, ODR4, OGFR, OLFML1, OMA1, OPTN, ORM1, ORMDL3, OSBPL10, OSBPL1A, OSR2, OTULINL, OXR1, PABPC1L, PACS1, PAF1, PAFAH2, PAK1, PAK2, PAK4, PANK1, PAPLN, PAPOLA, PAPPA2, PARG, PARL, PARP14, PARP9, PARS2, PARVB, PAXX, PBXIP1, PCBD2, PCDH1, PCDH11X, PCM1, PCMTD1, PCNP, PCNT, PCOLCE, PCSK1N, PCYOX1L, PCYT1A, PCYT1B, PDCD4, PDE12, PDE4DIP, PDF, PDLIM3, PDPK1, PDSS1, PDZD7, PDZD8, PELO, PER1, PERP, PES1, PEX1, PEX11G, PEX14, PEX19, PEX26, PEX5, PFKFB2, PGK2, PGLYRP1, PGM3, PGS1, PHACTR4, PHF2, PHKA2, PHKG2, PHLDB2, PHYHIPL, PHYKPL, PI4K2A, PICK1, PIGK, PIGS, PIGT, PIH1D1, PIK3AP1, PIK3C2A, PIK3CA, PIK3CB, PIK3CG, PIK3R1, PIK3R4, PIN4, PIP4K2A, PIP4P1, PIR, PITHD1, PITPNB, PITPNM1, PKHD1L1, PKN1, PKN2, PKP1, PKP2, PLA2G15, PLA2G4F, PLBD1, PLBD2, PLCB1, PLCB3, PLCD1, PLCD4, PLCG1, PLD3, PLEK, PLEKHA1, PLEKHF2, PLEKHO2, PLIN2, PLOD1, PLTP, PLXNB1, PNKD, PNN, PNPLA8, POF1B, POFUT1, POGZ, POLG, POLI, POLR1C, POLR2B, POLR2D, POLR2E, POLR2I, POLR3B, POSTN, POTEI, POTEJ, PPAT, PPDPF, PPIC, PPIL4, PPIP5K2, PPM1F, PPM1H, PPM1K, PPM1L, PPOX, PPP1R10, PPP1R12C, PPP1R1A, PPP1R9B, PPP2R5C, PPP2R5D, PPP2R5E, PPP4C, PPP6R2, PRAF2, PRC1, PREB, PRF1, PRKAA2, PRKACB, PRKACG, PRKAG1, PRKAR1B, PRKCD, PRKCZ, PRKG1, PRNP, PROM1, PRPF38A, PRPF40A, PRPF6, PRPSAP2, PRRC1, PRSS1, PRSS2, PRSS23, PRTN3, PRUNE1, PSEN1, PSMA4, PSMD14, PSMD4, PSME3, PSMG2, PTBP2, PTDSS2, PTGR3, PTGS1, PTP4A1, PTP4A2, PTPN1, PTPN3, PTPN6, PTPN9, PTPRC, PTPRD, PTPRF, PTPRG, PTPRM, PTPRS, PTX3, PUF60, PXDN, PXK, PYGL, PYM1, PYROXD2, PYURF, QRSL1, RAB11FIP3, RAB12, RAB1A, RAB22A, RAB25, RAB27A, RAB29, RAB34, RAB35, RAB36, RAB3D, RAB3GAP1, RAB3IL1, RAB4A, RAB8A, RABGGTA, RABL3, RAC2, RAD23B, RAD9A, RALB, RALGAPA1, RALGAPA2, RAP1GDS1, RAP2A, RAP2C, RARS2, RASA1, RASAL1, RB1CC1, RBBP7, RBBP9, RBM15, RBM17, RBM22, RBM3, RBMS1, RBMX, RBMXL1, RBX1, RCC1, RCC1L, RCN3, RDH10, REG1A, REL, REN, REPS1, RER1, RFC1, RFC4, RFT1, RHCG, RHOC, RIC8A, RIGI, RIMOC1, RIPK1, RIT1, RNASE3, RNASEL, RNF14, RNF170, RNF2, RNF213, RNF31, RNF39, RNF40, RNMT, ROGDI, RP2, RPAP3, RPF2, RPIA, RPL28, RPL35, RPL35A, RPLP1, RPP30, RPRD1A, RPS27, RPS6KA1, RPTOR, RRP12, RRS1, RSF1, RSRC2, RWDD1, S100A1, S100A12, S100A2, S100A6, S100A7, S100A7A, S100A9, SACK1D, SAMHD1, SART1, SBF1, SBF2, SBSN, SCAF8, SCAMP1, SCARB1, SCARB2, SCD5, SCO1, SCYL3, SDCBP, SDF2L1, SDHAF1, SDR39U1, SEC11C, SEC16A, SEC22A, SEC24C, SEC24D, SEC61A1, SEC61B, SEC63, SEL1L, SELENOI, SELENOP, SELENOT, SEMA4B, SENP8, SEPSECS, SERF2, SERPINA12, SERPINB12, SERPINB7, SERPINF2, SESN2, SF3B5, SFRP1, SFXN4, SGCD, SGK3, SGPL1, SGSM1, SH3BGRL3, SH3BP1, SH3GL2, SH3KBP1, SHBG, SHOC2, SHTN1, SIGLEC1, SIMC1, SIPA1L2, SLAIN2, SLC12A2, SLC12A7, SLC12A9, SLC16A2, SLC16A4, SLC17A3, SLC17A5, SLC22A5, SLC25A18, SLC25A22, SLC25A36, SLC25A39, SLC25A5, SLC25A6, SLC27A1, SLC27A3, SLC28A1, SLC2A2, SLC2A4, SLC2A9, SLC30A7, SLC34A1, SLC34A2, SLC37A4, SLC39A11, SLC39A14, SLC39A5, SLC47A2, SLC4A7, SLC9A3, SLCO4C1, SLFN5, SLIT2, SLTM, SLURP1, SMAD1, SMAD2, SMAD3, SMAP2, SMARCA1, SMARCA4, SMARCA5, SMARCB1, SMARCD3, SMC3, SMCHD1, SMG7, SMIM1, SMTN, SMUG1, SMURF1, SMYD3, SMYD5, SNAP29, SNCA, SNF8, SNRPF, SNTA1, SNTB2, SNX14, SNX30, SNX7, SNX8, SOAT1, SORL1, SORT1, SP3, SPART, SPATS2L, SPCS3, SPG11, SPG21, SPIN1, SPIN3, SPNS1, SPON1, SPP2, SPRR2B, SPRR2G, SPTA1, SPTLC2, SQSTM1, SRA1, SREK1, SRGAP2C, SRM, SRP54, SRPRA, SRPRB, SRR, SRSF3, SSH3, STAB1, STAM2, STAT1, STAT2, STAT3, STAT5B, STEAP4, STING1, STK10, STK11IP, STK25, STK31, STRN4, STT3B, STX18, STX5, STX6, STXBP1, SUGP2, SULT4A1, SUMF1, SUMF2, SUMO1, SUPT5H, SVIL, SYAP1, SYNE1, SYNE3, SYNGR2, SYNM, TAB1, TAF15, TAGLN3, TAMM41, TAOK3, TAP1, TAP2, TARS3, TAS2R40, TATDN1, TATDN3, TBC1D10B, TBC1D15, TBC1D23, TBC1D5, TBC1D9B, TBCE, TBCK, TBL2, TBL3, TBXAS1, TBXT, TCEA1, TCEAL4, TCIRG1, TCP11L1, TEAD1, TEFM, TFAP2A, TFB2M, TFCP2, TGFBR3, TGM1, TGM3, THAP9, THBS4, THEM6, THNSL2, THOC3, THOC6, THOC7, THSD4, THTPA, THUMPD3, TIA1, TIMM10, TIMM29, TIMM8B, TIMM9, TIMMDC1, TINAGL1, TIPRL, TJP3, TK2, TLN2, TM9SF2, TMA16, TMBIM1, TMCC3, TMEM119, TMEM14C, TMEM160, TMEM161A, TMEM167A, TMEM214, TMEM252, TMEM38B, TMEM50B, TMEM63A, TMEM65, TMEM70, TMEM9, TMEM94, TMPPE, TMX2, TNFAIP2, TNPO3, TOMM20, TOMM7, TOPAZ1, TOR1A, TP53BP1, TP53RK, TPBG, TPM2, TPM4, TPP2, TPPP, TPRKB, TPRN, TRADD, TRAM1, TRAPPC1, TRAPPC11, TRAPPC2, TRAPPC3, TREH, TRIM2, TRIM21, TRIM26, TRIM3, TRIM38, TRIM47, TRIM56, TRMT1, TRMT11, TRMT61A, TRMU, TRPC3, TRRAP, TSC22D2, TSG101, TSLIG3A, TSNAX, TSSC4, TTC19, TTC21B, TTC36, TTC39B, TTYH3, TUBA1A, TUBB1, TUBB2A, TUBB2B, TUBB3, TUBB4A, TUBG1, TUBGCP6, TWF2, TXLNA, TXNDC15, TXNDC2, UBA3, UBA5, UBE2D1, UBE2L6, UBE2V2, UBE3C, UBE4A, UBL4A, UBLCP1, UBQLN2, UBR2, UBR4, UBR5, UBXN4, UBXN7, UFC1, UFSP2, ULK3, UMOD, UNC119, UNC13B, UNC45A, UQCC1, UQCC2, USE1, USP15, USP31, USP8, UTP14A, UTS2, VAMP7, VARS2, VASP, VBP1, VCAM1, VILL, VIPAS39, VMA22, VPS11, VPS13B, VPS13C, VPS18, VPS28, VPS33A, VPS37B, VPS41, VPS50, VPS52, VPS53, VTI1B, VTN, VWA2, VWA5A, VWF, WARS2, WASHC2A, WASHC2C, WDR26, WDR37, WDR44, WDR5, WDR55, WDR59, WDR7, WDR81, WFDC1, WIPF1, WLS, WNT9B, XAB2, XPO4, XPOT, XRN2, YBX3, YIF1B, YIPF2, YIPF6, YLPM1, YME1L1, YPEL5, YTHDF2, ZBTB20, ZC3H14, ZC3H15, ZC3HAV1, ZC3HC1, ZCCHC8, ZDHHC5, ZER1, ZFP42, ZFYVE19, ZFYVE28, ZGPAT, ZNF512, ZNF93, ZNG1E, ZPR1

Column: 12887_2022_3764_MOESM4_ESM.docx-0-Protein_name
Caption: component (CC), biological process (BP), and molecular function (MF) categories. Each of the top **1**  Additional file 4: Supplementary Table 1. Top 10 hub genes selected by Cytoscape Hubba. Supplemental Fig. 1. Enrichment GO function analysis of the upregulated proteins with signifificant difffferences between the groups. Only the leading terms of each group are presented, based on significance. A) GOCC terms analysis of upregulated proteins. B) GOMF analysis of upregulated proteins. GOCC, gene ontology term for cellular compoents; GOMF, gene ontology term for molecular function. Supplemental Fig. 2. Protein interaction network associated with FSGS derived from String online software analysis
Genes (10): ELOC, F2, LAMP1, RAB1A, RAB8A, STAT3, STXBP1, VAMP7, VPS52, VTN

Column: 12887_2022_3764_MOESM3_ESM.xlsx-sampleA1-gene_name
Caption: Additional file 3
Genes (625): A1CF, AAAS, ABCB8, ABCF1, ABHD12, ACE, ACOT2, ACOT4, ACP5, ACSL3, ACSL4, ACSM2B, ADH1A, ADI1, AGPAT1, AGPS, AGR2, AHCYL2, AHSA1, AKAP1, AKR1C1, ALDH1A3, ALDH3B1, ALG11, ANG, ANK1, AP1S1, AP3M2, APOC1, APPL2, AQP1, ARAF, ARAP1, ARF5, ARFGAP3, ARFGEF1, ARFGEF2, ARHGAP35, ARHGDIB, ARHGEF10L, ARHGEF12, ARL8A, ARL8B, ARMC8, ARPIN-AP3S2, ARSF, ASPH, ATE1, ATP2B4, ATP4A, BASP1, BCR, BPNT2, BRCC3, BRIX1, BSND, BST1, C17orf75, C1QB, C4A, C5, C6, C7, C8B, C8G, C9, CAB39L, CALML3, CALML4, CALML5, CALU, CAMK2B, CAMK2G, CASP6, CCDC93, CD44, CD59, CD74, CD93, CD99L2, CDC42BPA, CDH13, CDK11B, CDS2, CFL2, CGNL1, CHCHD6, CHD6, CHID1, CKMT1A, CKMT2, CLCN5, CLEC18C, CLPX, CLSTN1, CLTCL1, CNTN1, COG1, COG5, COG6, COL4A5, COLGALT1, COPG2, COPS6, COQ8B, CORO1A, CORO2B, CORO7, CORO7-PAM16, CPM, CPNE2, CPNE6, CPOX, CPSF3, CR1, CRYAA, CRYAB, CSK, CSPG4, CSTF3, CTSG, CTSH, CUL3, CUL5, CUX1, CYFIP1, CYP17A1, CYP3A5, CYRIB, DCTD, DDX19A, DDX19B, DDX39A, DDX3Y, DES, DHRS1, DHRS3, DHX16, DHX8, DIAPH1, DKC1, DMD, DMXL1, DNAJB2, DNAJC10, DNAJC13, DNAJC3, DNASE2, DOK3, DPYSL3, DYNLL2, EEF1A2, EFEMP2, EIF1AY, ELMO1, ELMO2, ELOC, ELP1, EMC3, EMD, ENO3, ENPP3, ENY2, EPDR1, EPS8, ERBB2, ERGIC1, ERLIN1, EXOC6B, EXOSC5, EXOSC6, F2, FABP4, FAM107B, FAM120B, FAM3C, FARP2, FBLIM1, FBLN5, FBXO22, FBXO7, FEN1, FERMT3, FGD4, FKBP11, FKBP1A, FKBP5, FKBP9, FLG2, FMNL2, FMO5, FOLH1, FTO, FUCA2, GADD45GIP1, GAK, GAL3ST1, GAPVD1, GCA, GET4, GGA2, GGCX, GHITM, GIMAP4, GIPC1, GIT1, GK2, GLUD2, GNA14, GNAO1, GNPDA2, GOLGA7, GOLM1, GOSR1, GOSR2, GPT2, GSPT1, GSTA1, GSTA2, GSTM1, GSTM4, GTF2F2, GTF3C5, GYG1, GYS1, H2AC6, HABP4, HAX1, HBG1, HBG2, HBS1L, HCCS, HDAC2, HEATR3, HERC1, HIGD2A, HK3, HLA-C, HLA-DPB1, HLA-DQA1, HLA-DRB3, HLA-E, HM13, HNF4A, HNRNPA1L2, HOOK1, HPRT1, HSD17B14, HSPA14, HSPA6, HSPB6, HSPB8, HSPBP1, HSPE1-MOB4, HTRA1, HTT, IFT27, IGF2BP2, IGF2R, IGFALS, IGSF8, ILKAP, INPP5K, INTS3, ISG15, ITGA2B, ITGA3, ITGAV, ITGB3, ITGB4, ITIH2, ITIH3, ITSN2, JUP, KANK2, KANK3, KAT7, KCP, KLHL22, KPNA6, KRAS, KRT1, KRT10, KRT13, KRT14, KRT16, KRT17, KRT19, KRT2, KRT5, KRT6A, KRT6C, KRT72, KRT73, KRT75, KRT77, KRT79, LAMA4, LAMP1, LANCL2, LARP7, LBP, LCLAT1, LCP1, LETMD1, LGALS7, LGALSL, LMAN2L, LNPEP, LRP1, LRRC1, LRRC57, LRRC8A, LRRFIP1, LSM1, LSM14A, LTBP4, LTF, LUC7L2, LZTFL1, MAGED2, MAGOH, MAN1C1, MAN2C1, MAP1B, MBNL1, MBNL2, MFGE8, MFN2, MGLL, MIA3, MINK1, MINPP1, MOB1B, MPO, MPRIP, MRC2, MRM1, MRPL13, MRPL18, MRPL3, MRPL33, MRPL46, MRPS16, MRPS28, MSH3, MSN, MTMR14, MUC13, MYL6B, MYOF, NAA25, NAAA, NASP, NCK2, NDUFA7, NDUFAF4, NEDD4, NEDD4L, NEDD8, NEU1, NME1, NMNAT1, NOMO3, NPHS1, NPR1, NRM, NRP1, NUBPL, NUDT8, NUP107, NUP205, NUP98, OAS3, OGFR, OLFML1, OMA1, ORM1, OSBPL10, PABPC1L, PACS1, PAFAH2, PAK1, PAK4, PAPLN, PARVB, PCDH11X, PCNP, PCSK1N, PCYT1A, PCYT1B, PDCD4, PDE12, PDF, PDLIM3, PEX1, PEX11G, PEX14, PFKFB2, PGK2, PGM3, PHACTR4, PHKA2, PHKG2, PHYHIPL, PI4K2A, PIGS, PIK3CG, PITHD1, PITPNB, PKN1, PKP2, PLA2G4F, PLBD1, PLBD2, PLCD1, PLCD4, PLD3, PLEKHO2, PLOD1, PNKD, POLR2B, POSTN, POTEI, POTEJ, PPIC, PPM1F, PPP1R9B, PPP2R5C, PPP2R5E, PPP4C, PPP6R2, PRAF2, PREB, PRKACB, PRKAG1, PRKAR1B, PRPF40A, PRPSAP2, PRRC1, PRSS1, PRSS2, PSMA4, PSMD14, PSMD4, PSME3, PTBP2, PTGR3, PTP4A1, PTP4A2, PTPN1, PTPRD, PTPRS, PTX3, PUF60, PXDN, PYGL, PYROXD2, RAB11FIP3, RAB12, RAB1A, RAB22A, RAB29, RAB35, RAB3IL1, RAB4A, RAB8A, RAC2, RAD23B, RALB, RALGAPA2, RAP1GDS1, RAP2A, RASAL1, RBBP7, RBBP9, RBM3, RBMX, RBMXL1, REN, RER1, RHOC, RIC8A, ROGDI, RP2, RPL28, RPL35, RPL35A, RPLP1, RPP30, RPS27, RPS6KA1, RWDD1, S100A7, S100A7A, S100A9, SAMHD1, SBSN, SCAF8, SCARB2, SDR39U1, SEC11C, SEC22A, SEC24C, SEC61A1, SEC61B, SEPSECS, SERPINF2, SFXN4, SH3GL2, SHOC2, SLC12A2, SLC12A7, SLC12A9, SLC16A2, SLC17A5, SLC22A5, SLC25A18, SLC25A22, SLC25A36, SLC25A5, SLC25A6, SLC2A2, SLC2A9, SLC30A7, SLC34A1, SLC39A11, SLC47A2, SLCO4C1, SMAD2, SMAD3, SMARCA1, SMARCA4, SMC3, SMTN, SNTA1, SNTB2, SNX30, SNX8, SPART, SPG21, SPON1, SPTA1, SRM, SRPRB, SRSF3, STAB1, STAM2, STAT1, STAT3, STK25, STT3B, STX18, STXBP1, SUMF1, SUMF2, SUMO1, SUPT5H, SYNGR2, TAF15, TAOK3, TBC1D9B, TBCE, THEM6, THUMPD3, TIMMDC1, TINAGL1, TK2, TLN2, TMEM119, TMEM63A, TMPPE, TNFAIP2, TOMM7, TPM2, TPM4, TPP2, TPRKB, TPRN, TRAM1, TRAPPC1, TRAPPC3, TRIM47, TRMT61A, TSC22D2, TSLIG3A, TSNAX, TTC39B, TUBA1A, TUBB1, TUBB2A, TUBB2B, TUBB3, TUBB4A, TUBG1, TWF2, TXLNA, UBA3, UBE2V2, UBE4A, UBQLN2, UBR4, UFC1, UMOD, UNC119, UNC45A, UQCC1, USE1, VASP, VBP1, VPS13C, VPS18, VPS52, VTN, VWF, WDR37, WDR5, WDR7, WDR81, XPO4, XRN2, YBX3, YIPF6, ZC3H15, ZC3HAV1

Column: 12887_2022_3764_MOESM3_ESM.xlsx-sampleA2-gene_name
Caption: Additional file 3
Genes (970): A1CF, AAAS, AADAT, ABCB6, ABCB8, ABCC2, ABCF1, ABHD12, ABLIM1, ABLIM3, ACE, ACOT2, ACOT4, ACP5, ACSL3, ACSL4, ACSM2B, ACSS2, ADGRG1, ADH1A, ADI1, AFG2B, AGFG2, AGPAT1, AGPS, AGR2, AHCYL2, AHSA1, AIDA, AKR1C1, AKT1, ALDH1A3, ALDH3B1, ALG1, ALG13, ALG2, ALOX5AP, ANAPC13, ANKIB1, ANO10, ANXA9, AP1M2, AP1S1, AP3M2, AP3S2, AP5Z1, APBB1, APOC1, APPL2, AQP1, ARAP1, ARF5, ARFGAP1, ARFGAP3, ARFGEF1, ARFGEF2, ARHGAP35, ARHGAP5, ARHGDIB, ARHGEF1, ARHGEF10L, ARHGEF12, ARHGEF16, ARHGEF18, ARHGEF40, ARHGEF6, ARHGEF7, ARL6, ARL8A, ARL8B, ARMC6, ARMC8, ARMCX2, ARPIN-AP3S2, ARVCF, ASAP2, ASMTL, ASPH, ATE1, ATG3, ATG4B, ATP2B4, ATP4A, ATXN2L, BAG5, BASP1, BCCIP, BCR, BIRC6, BLOC1S3, BOP1, BPNT2, BRCC3, BRI3BP, BRIX1, BSND, C11orf96, C19orf12, C19orf25, C1QB, C1QC, C2CD5, C4A, C5, C6, C7, C9, CAB39L, CACNA2D1, CALML3, CALML4, CALU, CAMK2B, CAMK2G, CAMSAP1, CASP6, CASP8, CCDC6, CCDC9, CCDC93, CD151, CD163, CD44, CD59, CD68, CD74, CD99L2, CDH5, CDK11B, CDK6, CDKN2AIP, CDS2, CFDP1, CFL2, CGNL1, CHAMP1, CHCHD4, CHCHD5, CHCHD6, CHID1, CHMP4A, CHTOP, CKMT2, CLASP2, CLCN5, CLDN7, CLEC18C, CLPX, CLSTN1, CLTCL1, CNOT9, CNPY4, COG1, COG2, COG4, COG5, COG6, COL4A5, COL5A1, COLGALT1, COMMD1, COMMD6, COPG2, COPS6, COQ7, COQ8B, CORO1A, CORO2B, CORO7, CORO7-PAM16, CPD, CPM, CPNE2, CPNE6, CPOX, CPSF1, CPSF3, CPSF4, CRTAP, CRYAA, CRYAB, CRYZL1, CSK, CSNK1G3, CSNK2A2, CSPG4, CSTF2T, CSTF3, CTBS, CTNNBL1, CTSG, CTSH, CUL3, CUL5, CUX1, CYBB, CYFIP1, CYP17A1, CYP1B1, CYP3A5, CYP51A1, CYRIB, CYS1, DBR1, DCTD, DDX19A, DDX19B, DDX21, DDX27, DDX39A, DDX3Y, DDX47, DEPTOR, DERL1, DES, DHCR7, DHRS1, DHRS2, DHRS3, DHX16, DHX29, DHX36, DIAPH1, DIAPH2, DIS3L2, DKC1, DMD, DMXL1, DNA2, DNAJB2, DNAJB4, DNAJC1, DNAJC10, DNAJC13, DNAJC5, DNAJC9, DNASE2, DOCK6, DOCK7, DOK3, DPYSL3, DSC1, DSG2, DST, DTNB, DTX3L, DYNC2H1, DYNLL2, DYNLT1, DYNLT3, EBNA1BP2, ECM1, EEF1A2, EFEMP1, EFEMP2, EIF1AY, EIF2B3, EIF3H, EIF4EBP2, ELMO1, ELMO2, ELN, ELOC, EMD, ENDOD1, ENGASE, ENO3, ENTPD1, EPCAM, EPDR1, EPM2AIP1, EPS8, ERAP2, ERGIC1, ERLIN1, ESAM, EVPL, EXOC3L4, EXOC5, EXOC6B, EXOG, EXOSC5, EXOSC6, F2, FADD, FAM120B, FAM3C, FARP2, FASTKD5, FBLIM1, FBLN5, FBXO22, FBXO30, FEN1, FERMT3, FGD4, FIBP, FKBP1A, FKBP5, FKBP9, FLRT3, FMNL2, FMO3, FOLH1, FRYL, FTO, FUCA2, FXR1, FXR2, FYCO1, GADD45GIP1, GAK, GAL3ST1, GALNS, GBF1, GCA, GET4, GFM2, GGA2, GIMAP4, GIPC1, GIT2, GK2, GLUD2, GLUL, GMDS, GNA14, GNAO1, GNPDA2, GNPNAT1, GOLGA2, GOSR1, GPNMB, GRIPAP1, GSDMD, GSTA1, GSTA2, GTF2A1, GTF2F2, GTF3C1, GTF3C5, GUK1, GYG1, GYS1, H2AC6, H6PD, HABP4, HACL1, HBG1, HBG2, HCCS, HDAC2, HEATR3, HERC1, HEXIM1, HIGD2A, HIVEP3, HK3, HLA-C, HLA-DPB1, HLA-DQA1, HLA-DRB3, HLA-E, HM13, HMGB3, HMGN5, HNF4A, HNRNPA1L2, HOOK1, HOOK3, HPRT1, HRC, HSD17B14, HSPA14, HSPA6, HSPB6, HSPBP1, HSPE1-MOB4, HTRA1, HTT, IFITM1, IFT20, IFT27, IGF2BP2, IGF2R, IGFALS, IMP3, INPP5K, INTS3, INTS9, ISCU, ISG15, ITGA3, ITGAM, ITGAV, ITGAX, ITGB4, ITGB5, ITIH2, ITM2C, ITPR1, ITSN2, JMJD6, JUP, KANK2, KANK3, KCP, KIAA2013, KIDINS220, KIF1A, KIF1B, KIF21A, KIF3A, KLHL22, KPNA6, KRAS, KRT1, KRT10, KRT13, KRT14, KRT16, KRT17, KRT19, KRT2, KRT5, KRT6A, KRT6C, KRT72, KRT73, KRT75, KRT77, KRT79, LAMA4, LAMP1, LANCL2, LARP7, LBP, LCLAT1, LCP1, LETMD1, LIMCH1, LIMS1, LMAN2L, LMBRD1, LNPEP, LPCAT2, LRCH1, LRCH4, LRP1, LRRC1, LRRC57, LRRFIP1, LRRFIP2, LRRK2, LSM1, LSM12, LSM14A, LSS, LTBP4, LTF, LUC7L2, LXN, LZTFL1, M6PR, MAGED2, MAGOH, MAN1C1, MAN2C1, MAP1B, MAP2K3, MAP2K4, MARK2, MBNL1, MBNL2, MCAM, MCM3, MCMBP, MED1, MFGE8, MFN2, MGLL, MIA3, MICAL1, MICAL3, MINDY1, MINK1, MINPP1, MIOS, MLXIPL, MOB1B, MOCS3, MPDZ, MPO, MPRIP, MRC1, MRC2, MRPL13, MRPL33, MRPL46, MRPL50, MRPL55, MRPS16, MRPS28, MRPS33, MRRF, MSH2, MSN, MTA2, MTMR12, MTMR14, MUC1, MUC16, MXRA7, MYL6B, MYO1F, MYO1G, MYO5B, MYOF, MZB1, NAA25, NAT10, NBAS, NCCRP1, NCK2, NCKIPSD, NCOA5, NDEL1, NDUFAF4, NDUFB7, NDUFC2, NECAP1, NEDD4, NEDD4L, NEDD8, NELFA, NEU1, NEXN, NHLRC3, NHP2, NLN, NME1, NMNAT1, NMT2, NOL3, NOL9, NOLC1, NOMO3, NOP2, NPHS1, NPR1, NQO1, NRP1, NT5DC1, NUBP1, NUBPL, NUCB2, NUDT8, NUDT9, NUMB, NUP153, NUP205, NUP62, NUP85, NUP98, OAS3, OLFML1, OMA1, OPTN, ORM1, OSBPL10, OSBPL1A, PABPC1L, PACS1, PAFAH2, PAK1, PAK2, PAK4, PAPLN, PAPOLA, PARP14, PARS2, PARVB, PCDH1, PCDH11X, PCM1, PCNT, PCOLCE, PCYOX1L, PCYT1A, PCYT1B, PDCD4, PDE12, PDF, PDLIM3, PDPK1, PES1, PEX1, PEX11G, PEX14, PEX19, PEX5, PFKFB2, PGK2, PGM3, PHACTR4, PHKA2, PHKG2, PHLDB2, PI4K2A, PICK1, PIGK, PIGS, PIGT, PIK3C2A, PIK3CA, PIK3CG, PIP4K2A, PIR, PITHD1, PKHD1L1, PKN1, PKN2, PKP2, PLBD2, PLCB3, PLCD1, PLD3, PLEKHA1, PLEKHF2, PLEKHO2, PLIN2, PLOD1, PLTP, PLXNB1, PNKD, PNN, PNPLA8, POLG, POLR1C, POLR2B, POLR2D, POSTN, POTEI, POTEJ, PPIC, PPM1F, PPM1K, PPM1L, PPOX, PPP1R12C, PPP1R1A, PPP1R9B, PPP2R5D, PPP2R5E, PPP4C, PPP6R2, PRAF2, PREB, PRKAA2, PRKACB, PRKAG1, PRKAR1B, PRKG1, PRPF38A, PRPF40A, PRPF6, PRPSAP2, PRSS1, PRSS2, PRTN3, PSMA4, PSMD14, PSMD4, PSME3, PTBP2, PTDSS2, PTGR3, PTGS1, PTP4A1, PTP4A2, PTPN1, PTPN6, PTPN9, PTPRD, PTPRG, PTPRM, PTPRS, PTX3, PUF60, PXDN, PYGL, PYROXD2, QRSL1, RAB11FIP3, RAB12, RAB1A, RAB25, RAB29, RAB34, RAB35, RAB4A, RAB8A, RABGGTA, RABL3, RAC2, RAD23B, RALB, RAP1GDS1, RAP2A, RAP2C, RASA1, RASAL1, RBBP7, RBBP9, RBM17, RBM3, RBMX, RBMXL1, RCC1, RER1, RFC1, RFT1, RHOC, RIC8A, RIPK1, RNASEL, RNF14, RNF170, RNF2, RNF31, RNMT, ROGDI, RP2, RPF2, RPL28, RPL35, RPLP1, RPP30, RPRD1A, RPS27, RPS6KA1, RPTOR, RRP12, RSF1, RWDD1, S100A1, S100A2, S100A6, S100A9, SAMHD1, SART1, SCAF8, SCAMP1, SCARB1, SCARB2, SCYL3, SDCBP, SDF2L1, SDR39U1, SEC16A, SEC22A, SEC24C, SEMA4B, SENP8, SEPSECS, SFRP1, SGPL1, SH3BGRL3, SH3GL2, SIGLEC1, SLAIN2, SLC12A2, SLC12A9, SLC16A4, SLC17A3, SLC17A5, SLC22A5, SLC25A18, SLC25A22, SLC25A5, SLC25A6, SLC2A2, SLC2A9, SLC37A4, SLC39A11, SLC39A14, SLC4A7, SLC9A3, SLCO4C1, SMAD2, SMAD3, SMAP2, SMARCA1, SMARCA4, SMARCA5, SMARCB1, SMC3, SMG7, SMIM1, SMUG1, SNF8, SNTA1, SNTB2, SNX14, SNX30, SNX7, SNX8, SOAT1, SORL1, SORT1, SPART, SPATS2L, SPCS3, SPON1, SRA1, SREK1, SRM, SRP54, SRPRB, SRR, SRSF3, SSH3, STAB1, STAM2, STAT1, STAT2, STAT3, STAT5B, STEAP4, STK25, STRN4, STT3B, STX6, STXBP1, SUGP2, SUMF2, SUPT5H, SVIL, SYAP1, SYNE1, SYNGR2, SYNM, TAF15, TAMM41, TAOK3, TAP1, TAP2, TATDN1, TATDN3, TBC1D15, TBC1D5, TBC1D9B, TBCE, TBCK, TBL2, TBL3, TBXAS1, TCEA1, TCIRG1, TCP11L1, TEAD1, TEFM, TFB2M, THEM6, THOC6, THSD4, THTPA, TIA1, TIMM8B, TIMM9, TIMMDC1, TINAGL1, TIPRL, TJP3, TK2, TLN2, TM9SF2, TMBIM1, TMEM119, TMEM161A, TMEM167A, TMEM214, TMEM38B, TMEM50B, TMEM63A, TMEM65, TMEM70, TNPO3, TOMM20, TOMM7, TP53BP1, TP53RK, TPM2, TPM4, TPP2, TPRKB, TPRN, TRADD, TRAPPC1, TRAPPC11, TRAPPC3, TRIM2, TRIM3, TRMT1, TRMT11, TSG101, TSLIG3A, TSNAX, TTC36, TTC39B, TUBA1A, TUBB1, TUBB2A, TUBB2B, TUBB3, TUBB4A, TUBG1, TWF2, UBA3, UBE2D1, UBE2L6, UBE2V2, UBE4A, UBL4A, UBLCP1, UBQLN2, UBR4, UBXN4, UBXN7, UFC1, UFSP2, UMOD, UNC45A, UQCC1, USE1, USP15, UTP14A, VARS2, VASP, VBP1, VCAM1, VIPAS39, VPS11, VPS13C, VPS18, VPS28, VPS33A, VPS53, VTI1B, VTN, VWA5A, WARS2, WDR26, WDR37, WDR7, WDR81, WLS, WNT9B, XPO4, XRN2, YBX3, YIPF2, YIPF6, YLPM1, YME1L1, ZC3H15, ZC3HAV1, ZER1, ZFP42, ZFYVE28
